Paper: PMC2657789
Gene lists read by software from the paper's tables and supplementary files (Rummagene). Names were converted to human gene symbols, whatever the organism studied; row order is not kept.

Column: 1471-2105-10-73.nxml--Integrative_functional_annotation_based_ranking_using_ToppGene
Genes (14): SMAD3, FOS, SMAD2, MEF2C, ACVR1B, EGFR, SMAD4, NID2, HIPK1, RASA1, RAC1, SMAD1, FN1, RRAS

Column: 1471-2105-10-73.nxml--PPIN-based_ranking_K-Step_Markov
Genes (17): SMAD1, MID2, HDAC1, SMAD3, MAGED1, HIPK2, NPHP1, AR, BMP2, IGBP1, MYL7, SMAD2, FGF2, GRB2, PEX19, TGFB1, MYC

Column: 1471-2105-10-73.nxml--PPIN-based_ranking_Hits_with_Priors; 1471-2105-10-73.nxml--PPIN-based_ranking_PageRank_with_Priors
Genes (17): TGFB1, HDAC3, PEX19, SMAD2, IGBP1, HDAC1, HIPK2, BMP2, MAGED1, MYL7, SMAD3, MID2, SMAD1, MYC, GRB2, NPHP1, FGF2

Column: 1471-2105-10-73-S5.xls-Training_and_Test_Sets-Unnamed_3; 1471-2105-10-73-S5.xls-PPIN_Rankings-Unnamed_2; 1471-2105-10-73-S5.xls-PPIN_Rankings-Unnamed_9; 1471-2105-10-73-S5.xls-PPIN_Rankings-Unnamed_16; 1471-2105-10-73-S5.xls-ToppGene_Rankings-Unnamed_1; and 4 more
Caption: methods was comparable. For instance, among the top 20 ranked genes using functional annotations, 1**5**  Additional file 5Prioritized candidate genes for cardiac septal defects using three PPIN-based methods and two functional annotation- based methods (ToppGene and ENDEAVOUR)  Click here for file
Genes (419): GAB1, MAP3K7, NID2, DAB1, EP300, EZH2, HDAC2, MDC1, RIT2, LHX3, JAG2, TGFBRAP1, AR, BRAF, AXIN1, STRAP, RIN1, APBB1, RAC1, PRTN3, EIF4A2, HDAC4, INS, RRAS, RELA, SPARC, HAND2, SPINK1, GRIK3, MAP2K1, CACNA1D, SRC, DKK1, FOS, SERPINE1, ACP6, EGFR, GRIK1, FURIN, ZFPM2, FGF5, MAP2K4, TJP1, BMP2, TRAF2, ZIC2, CREBBP, ATN1, MRE11, DGKZ, PDGFB, CPNE1, ARHGEF6, SCGB1A1, TG, MAGI1, FNTA, IRAK1, MAPK14, BCL6, MSH3, RASSF2, FGF1, VAV1, NOTCH3, ZNF239, CIB2, PTK6, TAB2, DLG3, GRIN1, CLU, RFC1, MAPK3, UBE2I, RASGRP2, ITSN1, RBPJ, LMNB1, MYOT, LGALS3, SMAD7, GRM4, JARID2, LDLRAP1, POU2F1, BRAP, SYNJ2BP, GRAP, FYN, STOM, PTP4A3, APOH, SRPK1, FADS1, TNIP2, TMPO, WDR33, RAD50, PRRX1, TRIO, RB1, NDUFAF1, STAT1, LRPAP1, PEX19, ZNF496, STAT3, FGF2, GJA3, ZFYVE9, EPS8L1, ESR1, MAPK8IP2, LYZ, APBA2, DRD2, LFNG, CALR, CSK, DRD3, WBP11, CMBL, E2F1, TFAP2A, TGFB1, NRG2, DLG1, MAPK8, CBX3, GP1BA, SELE, MLH1, SRF, CPNE4, PPP1CA, YWHAG, APBA1, PSEN2, GRB7, CDC42, INHBA, DLG4, NOS1AP, FKBP1A, RASGRF1, RASGRP4, TXNL4A, TERF1, DAB2, SHC1, ITGB1, CBX5, MYC, ALOX12B, DLG2, CRKL, USF1, PRKCA, SCRIB, RAP1GDS1, HIPK1, PAX6, ANKRA2, PSTPIP1, UXT, DNAJC7, ELF3, HDAC1, LPA, GPSM2, SMAD2, TGFBR3, IRAK2, MSH6, THRA, MATN2, LOX, PIAS2, ATM, MMP9, PLCG1, CITED4, RXRA, INHBB, SLC9A3, RASSF1, NRG1, ERBIN, ALOX12, GIPC1, GJA5, NCK1, INSR, PIK3R2, MAGED1, MAML2, JUN, RABAC1, SNRPA, SIGLEC10, TOR1A, LGALS1, VCAN, PDE6D, RASA1, ATR, MFAP2, IGF2, APOB, ITGB7, EMD, MEF2C, BARD1, ANKS1B, ATXN1, BCL2, MAML1, PPP2R2A, NFKB2, VHL, SMAD1, DCN, HNRNPDL, E2F4, SUFU, F3, LRP2BP, MDK, CNTN1, DLL4, SHOC2, ZIC1, TGFBI, GDF5, NFKB1, APP, HIPK2, AKAP8L, NBN, PCNA, FAS, LCK, MYOC, CD36, LHX2, NR2C2, GRM8, FGF7, RHOA, AFDN, MFAP5, MAX, POU5F1B, RGS4, SMAD4, CD44, SMAD5, PIK3R1, CPNE2, IKZF3, ITGA2, FBLN1, SH3KBP1, PLAU, CHEK2, TSSK1B, SOS2, ACVR1B, HSPD1, TGFB3, GSK3B, COL5A3, IL6ST, GRB2, NFATC4, APBB1IP, MAPK7, SREBF1, APOE, ELANE, AP2B1, NARF, PPP2R2B, URB2, PTK2, STK36, BGN, RAF1, KCNK18, MFNG, ABI1, PA2G4, FBLIM1, FGF10, BLM, CHEK1, MAPK8IP1, SUMO1, DTX2, RASSF5, JAK1, TTC1, SNX6, HDAC5, MESD, NCK2, PML, ENG, IGBP1, ZAP70, SMC1A, RALGDS, TWIST1, PACSIN1, INHBC, SNW1, PIK3CA, NDN, IGSF1, ATP6V1E1, CSNK1D, BRCA2, GRM5, EPB42, E2F3, PRKG1, SH2B3, NME1, FNBP4, PIK3CG, CASR, ERBB2, TGFB2, FGF9, NR5A1, LUM, MAML3, S100A1, TFAP2C, FN1, ATF6, GDF11, FCN1, WDR12, PRKCE, FBXW7, FKBP10, NPHP1, ITGA2B, FRS2, FBLN2, ITGB1BP1, BRCA1, CD93, LSM8, TTR, SMAD3, NUMB, GC, ZBTB17, SYNE1, IKBKE, PIP5K1C, TIAM1, NOTCH2, CTNNB1, VWF, ZBTB12, EGF, DLL1, TGFBR2, P4HB, SNX2, ASS1, RARA, THBS1, TLN1, YY1, RASIP1, LEF1, SNX9, MYL7, BMP7, SNX1, GPRASP1, EXO1, HDAC3, SYT4, CRIP2, RALA, CAV1, CDC25A, OSR1, PTGES3, MUC1, AGTR2, MID2, MLLT3, TSHR, EXOSC4, BTK, BMPR2, TREX1, ALB, RBP1, ITCH, CRK, ARAF, SMURF2, PSEN1, TOR1AIP1, RAN, CUBN, GRM7, CD82, HDAC6, POU3F2, LPL

Column: 1471-2105-10-73-S5.xls-ENDEAVOUR_Rankings-Functional_annotation_based_rankings_of_cardiac_septal_defect_candidate_genes_using_ENDEAVOUR
Genes (415): CAV1, CIB2, ITGA2, CCN3, NARF, EGFR, ALB, RAC1, EIF4A2, FN1, SCRIB, EZH2, ZIC2, FADS1, APBB1, PRRX1, GAB1, CD36, TAB2, ZIC1, VHL, ATXN1, KCNK18, ITSN1, ITGB1BP1, MAPK8IP1, CRIP2, TJP1, RASGRP4, JAG2, CD82, NBN, NME1-NME2, TFAP2C, APP, PCNA, INS-IGF2, YWHAG, ARHGEF6, LGALS3, ITGA2B, APOH, RASIP1, GRB7, SRF, NID2, GPSM2, SNX2, RELA, PDE6D, MFAP5, YY1, PIK3CG, ATM, INHBA, DLL1, GIPC1, HDAC1, AGTR2, FAS, HDAC2, NFATC4, PTK6, THBS1, SLC9A3, FKBP10, GSK3B, SNW1, BARD1, PRKG1, BRCA1, LSM8, CTNNB1, PIP5K1C, SRC, PIK3R2, ATRIP, MAPK7, RALA, TNIP2, NFKB2, NPHP1, ENG, ERBIN, FOS, EPB42, SNRPA, PACSIN1, HDAC3, RHOA, PSEN1, SMAD3, STAT3, EGF, RXRA, GDF11, MLLT3, LFNG, AR, INHBC, MAX, BMP7, SNX6, SMAD5, NRG1, F3, MYOC, NOTCH3, CPNE2, BMP2, LDLRAP1, SMAD4, E2F1, CNTN1, IRAK1, APOE, ITGB7, ABI1, MYC, CSNK1D, CBX3, FURIN, JUN, INHBB, RASSF1, UBE2I, DAB2, SHC1, VAV1, LOX, TGFBI, COX16, NDUFAF1, DLG1, TIAM1, PTK2, WDR12, NUMB, PEX19, OSR1, CBX5, CITED4, PML, TWIST1, STK36, NOTCH2, CACNA1D, MAGED1, RAD50, ATN1, SH2B3, NCK1, GPRASP1, TOR1AIP1, LGALS1, HAND2, CD44, LUM, LHX3, FGF2, SIGLEC10, P4HB, WDR33, PIAS2, MAML2, ITCH, TGFB2, ALOX12, MSH6, RRAS, INSR, MID2, BCL6, GRM5, LEF1, HDAC4, POU5F1, PRKCA, PSEN2, EMD, MDK, BRCA2, TG, CSK, GRM8, SYT4, WBP11, APBA1, GRB2, ELANE, DNAJC7, IGBP1, HNRNPDL, RAP1GDS1, PA2G4, SELE, CPNE4, TRIO, MFAP2, APOB, PLAU, STAT1, ESR1, LPL, CLU, DLG2, PTP4A3, NFKB1, GRIN1, STOM, DTX2, ALOX12B, SUMO1, ATR, TFAP2A, MAML3, IGSF1, CHEK2, MRE11, CRKL, SMURF2, S100A1, FBLIM1, BRAP, NDN, BTK, SREBF1, FGF5, RAN, RALGDS, MAPK3, MYOT, MAP2K1, ASS1, LRP2BP, MMP9, DOCK5, SCGB1A1, RASA1, SYNE1, PPP1CA, MAP2K4, ERBB2, MDC1, ZFPM2, ACVR1B, RASGRP2, NR2C2, FYN, RASSF2, TGFBR2, FBLN2, BRAF, TOR1A, MAPK8, PDGFB, MAML1, MLH1, E2F3, PRTN3, LRPAP1, HIPK1, PAX6, ZFYVE9, FNTA, POU3F2, FGF7, RBPJ, MESD, BMPR2, DKK1, EXOSC4, EPS8L1, HDAC5, DLG3, SMC1A, CMBL, CALR, TTC1, PRKCE, CDC42, CHEK1, THRA, FKBP1A, MFNG, MAP3K7, SPARC, ELF3, IL6ST, SHOC2, DRD2, MAPK14, CD93, CNKSR3, BLM, NRG2, VCAN, CRK, ANKRA2, BCL2, URB2, EXO1, ATP6V1E1, FGF10, IGF2, FCN1, COL5A3, POU2F1, TERF1, LYZ, GRM4, DLL4, TSHR, SERPINE1, PTGES3, RASGRF1, GRM7, BGN, USF1, UXT, RARA, MAPK8IP2, GDF5, DRD3, FGF9, CUBN, RIT2, MSH3, JAK1, TTR, ZBTB12, FGF1, AXIN1, HIPK2, SPINK1, GP1BA, LPA, RIN1, SMAD2, ANKS1B, LCK, AFDN, SMAD7, APBB1IP, MATN2, MEF2C, APBA2, VWF, TXNL4A, SUFU, DAB1, AKAP8L, PIK3CA, JARID2, GC, TGFB3, EP300, ZBTB17, GRIK3, ZNF239, LHX2, CASR, ARAF, TMPO, RABAC1, AP2B1, LMNB1, PIK3R1, ZNF496, DGKZ, NOS1AP, HSPD1, RGS4, CDC25A, RBP1, GJA3, DLG4, TLN1, RFC1, TGFBR3, NR5A1, FBLN1, FNBP4, GRAP, CREBBP, SNX1, RB1, SNX9, RAF1, FRS2, STRAP, TGFB1, ITGB1, SRPK1, PSTPIP1, SH3KBP1, SOS2, ACP6, ATF6, SMAD1, MUC1, TGFBRAP1, FBXW7, NCK2, HDAC6, MYL7, PPP2R2B, TRAF2, ZAP70, IRAK2, PLCG1, DCN, E2F4, IKZF3, GRIK1

Column: 1471-2105-10-73-S5.xls-ENDEAVOUR_Rankings-Unnamed_1
Genes (409): CNTN1, E2F1, GC, ERBIN, POU2F1, HIPK1, PEX19, CITED4, GRIN1, RASIP1, GRIK3, RGS4, BLM, IRAK1, NFKB1, MYL7, INHBB, INSR, AGTR2, E2F3, MEF2C, CACNA1D, ITSN1, ZNF496, INS, WDR12, MAP2K1, LEF1, SNX9, FNTA, SIGLEC10, MDC1, LCK, SNX2, COL5A3, MSH6, KCNK18, SRC, IRAK2, OSR1, MRE11, PRKCA, TTR, GAB1, NCK1, PAX6, HSPD1, TGFB1, MLH1, MUC1, SNX1, ITGA2, CTNNB1, FURIN, MMP9, HIPK2, GRAP, SPARC, NUMB, SERPINE1, ACVR1B, DTX2, JAG2, SRPK1, VHL, RAC1, RHOA, CLU, MFAP5, HDAC3, NDUFAF1, HDAC2, CSK, LRP2BP, ATN1, MAPK7, ZBTB12, LSM8, ZFYVE9, SCGB1A1, RB1, HDAC1, LPA, MID2, ATP6V1E1, PRKCE, SMAD7, CUBN, TREX1, URB2, EPS8L1, PRTN3, SCRIB, DRD2, ANKRA2, UXT, EZH2, ATM, NOS1AP, MAGED1, APOH, HDAC5, UBE2I, GIPC1, CD93, GSK3B, FKBP1A, CD44, FKBP10, DNAJC7, CD82, CHEK1, PDE6D, MFAP2, TIAM1, PPP2R2B, IKBKE, BRAP, TGFB2, ABI1, FGF5, CPNE4, MAPK8IP1, WBP11, GRM5, NOTCH2, GPRASP1, MAPK14, TSSK1B, RASSF5, EIF4A2, NARF, TWIST1, PA2G4, APBA2, TRAF2, FBXW7, DGKZ, ELANE, RXRA, SNX6, LPL, LFNG, CDC25A, CIB2, APOE, EPB42, GJA3, MAML3, CRK, TGFBR3, PDGFB, CDC42, ZIC1, RASA1, IKZF3, MAPK8IP2, GRB2, PIK3R2, MYC, ELF3, MSH3, EXO1, PSEN1, ITCH, RALA, POU3F2, ESR1, WDR33, PTP4A3, AKAP8L, SHC1, RAF1, STAT3, GDF11, RRAS, SLC9A3, DAB2, PCNA, CHEK2, VCAN, MAX, ALB, DLG3, ZAP70, GPSM2, NPHP1, DRD3, IGBP1, THBS1, RAD50, ITGB7, NFKB2, IL6ST, GRIK1, FGF10, TRIO, FCN1, LHX2, NDN, CREBBP, YWHAG, PLAU, ENG, ATXN1, JUN, AXIN1, NOTCH3, PML, FOS, FN1, SRF, JAK1, MFNG, BMP2, DLG1, FYN, GRM7, STRAP, FBLN2, TOR1AIP1, AFDN, MESD, MYOC, AP2B1, JARID2, BTK, GRM4, RASGRF1, RIT2, SOS2, MYOT, THRA, HDAC6, DKK1, BRAF, MDK, RAN, BCL6, BRCA1, TLN1, TGFBI, GP1BA, F3, BGN, CPNE2, FAS, ITGB1, TG, GJA5, CASR, APBB1, APBB1IP, SMAD5, FGF9, LUM, USF1, SMAD1, BMP7, ITGA2B, RASGRP2, ITGB1BP1, TERF1, SH3KBP1, SUFU, RABAC1, PIK3CA, SNW1, SMURF2, SMAD2, NFATC4, SMC1A, DLG4, ZNF239, BMPR2, VWF, SYT4, TGFBR2, LRPAP1, ALOX12B, ZBTB17, YY1, PIAS2, GDF5, NCK2, LGALS3, MATN2, CALR, PRRX1, AR, EGFR, FNBP4, ALOX12, TOR1A, HNRNPDL, TMPO, RALGDS, RASSF1, APBA1, FBLIM1, LYZ, PIP5K1C, RASSF2, FRS2, FBLN1, S100A1, E2F4, TSHR, ATF6, VAV1, STK36, DLL1, RFC1, TNIP2, ZFPM2, DAB1, SNRPA, NBN, IGF2, DLL4, RASGRP4, SMAD3, LOX, MAML2, RIN1, EGF, RBP1, CBX3, GRM8, CD36, BCL2, RAP1GDS1, PIK3R1, BRCA2, PSTPIP1, BARD1, SH2B3, TAB2, PACSIN1, SELE, NID2, HDAC4, TTC1, LGALS1, ARHGEF6, TGFBRAP1, INHBC, LHX3, NRG1, TFAP2A, ANKS1B, MAP2K4, ZIC2, RBPJ, FGF1, ASS1, PIK3CG, SHOC2, CBX5, SPINK1, MAP3K7, MLLT3, APOB, TXNL4A, INHBA, CRKL, PTK2, SMAD4, CRIP2, EMD, EP300, PLCG1, TFAP2C, RARA, ATR, P4HB, CSNK1D, ERBB2, FGF2, SREBF1, LMNB1, GRB7, HAND2, PSEN2, DCN, RELA, NR5A1, ACP6, PTK6, CAV1, TJP1, PRKG1, FGF7, APP, LDLRAP1, PPP1CA, NRG2, MAPK8, IGSF1, MAPK3, DLG2, TGFB3, CMBL, STAT1, STOM, ARAF, PTGES3, NR2C2, EXOSC4

Column: 1471-2105-10-73-S5.xls-Top_20_genes_Comparison-Unnamed_1
Genes (28): CUBN, EP300, SMAD2, PIAS2, BMP2, HDAC3, NOTCH3, MFAP5, IGBP1, SRF, JAG2, SMAD1, SMAD3, FBLN1, DCN, MYL7, MYC, PEX19, MSH3, TGFB1, MSH6, SOS2, FGF2, CREBBP, MID2, MAGED1, HDAC1, TWIST1

Column: 1471-2105-10-73-S5.xls-Top_20_genes_Comparison-Unnamed_2
Genes (33): ERBB2, HAND2, TGFB2, JUN, EGFR, MSH6, FGF10, TWIST1, SRF, TGFBR2, ACVR1B, NID2, TGFB1, FBLN1, SMAD4, CREBBP, CUBN, FN1, NOTCH3, SMAD2, FOS, MSH3, MEF2C, NOTCH2, JAG2, SOS2, RAF1, SMAD1, CTNNB1, RRAS, EP300, RASA1, DLL1

Column: 1471-2105-10-73-S5.xls-Top_20_genes_Comparison-Unnamed_3
Genes (14): SRF, NOTCH3, MSH3, JAG2, CREBBP, MSH6, TGFB1, FBLN1, SMAD2, SOS2, TWIST1, EP300, SMAD1, CUBN

Column: 1471-2105-10-73-S5.xls-Top_20_genes_Comparison-Unnamed_6
Genes (27): EGFR, MSH6, FN1, RRAS, RASA1, FOS, JAG2, SOS2, NID2, TGFB2, MEF2C, MSH3, NOTCH2, CUBN, TWIST1, HAND2, SMAD4, FGF10, NOTCH3, ACVR1B, DLL1, RAF1, FBLN1, TGFBR2, CTNNB1, JUN, ERBB2

Column: 1471-2105-10-73-S5.xls-Top_20_genes_Comparison-Unnamed_7
Genes (17): SRF, EP300, HDAC3, SMAD1, MAGED1, SMAD2, BMP2, MID2, PEX19, DCN, HDAC1, MYC, MYL7, IGBP1, FGF2, SMAD3, CREBBP
